Paper: PMC11061611 (part 3 of 10)
Source: Rummagene, which extracts columns of genes from supplementary tables. Genes are given as human symbols even where the study used another organism, and not in the table's order.

Column: cd-23-0857_table_s4_suppst4.xlsx-Epithelial_F1-pEpi8_FU1_shared
Genes (65): NLGN4Y DEGS1 PSG9 PSG4 ZNF732 PEG3 ZIM2 PTGES PSG7 P2RY6 PALM2AKAP2 VGLL3 NEURL1 ANKRD33B PHLDB2 NLRP2 CXCR6 COL12A1 TFRC OLR1 EDNRB WNT6 TENM3 ANGPT1 SLC7A4 PSG3 TGFBR3 PSG2 SEMA6D GATA3 STEAP1B GRAMD2A ZNF257 FOLR1 GLDC SERPINB9 SLC1A3 SIGLEC6 L1TD1 ATP10A STC2 KCNH5 HCAR2 C1S DOCK9 SLC12A3 PLAC1 TMEM52B OPRK1 ADAMTSL4 LAMC1 SLC2A3 AMOT C1orf105 CSF1R SIRPB2 RAB6C C14orf132 PSG11 LRP2 RASGRF1 ERVH48-1 SLC15A2 CLIC4 IGF2

Column: cd-23-0857_table_s4_suppst4.xlsx-Epithelial_F1-contaminant_1
Genes (87): SEPTIN5 GNG2 GRPR NKX6-3 ERO1B TUBA1A DUSP26 KCNK17 SSTR2 SAMD11 GPC6 ISL1 KIAA0319 DTNA TAAR1 SCGB1D1 SMIM41 CPE RFX6 SSTR5 LHFPL3 FFAR1 TMPRSS6 SPTBN4 HAP1 PCSK2 C1QL1 SEZ6L KCNK3 TSPAN2 SCG2 NEUROD1 MS4A8 PDK3 GSG1L UCN3 BMERB1 NKX2-2 ARX CHGB GP1BB BAIAP3 CES1 PCSK1N PLCXD3 KCNK16 RGS4 FAM13C CLTRN SCG5 C22orf42 SUCNR1 PCSK1 SCG3 CIROZ CASR ECRG4 PEMT CRYBA2 PBX3 TPST2 GPR142 CRYGD HMGCLL1 CPLX2 KCNJ6 TRPC4 MRLN ST8SIA5 RTN1 CD52 SCGB2A1 RALYL DPP6 KCNMA1 KCNT2 GAST PAM PRKAR2B CFAP90 SCGB1D2 PAX6 TMEM190 FEV AK5 SVOP ISLR2

Column: cd-23-0857_table_s4_suppst4.xlsx-Epithelial_F1-contaminant_2
Genes (78): C1QB FCGR3A LILRB4 CCL4 PILRA KCNK2 LY96 HAVCR2 EVI2A FCGR2A LAPTM5 MS4A6A AP1S2 AIF1 KCNJ5 PDE6G CTSZ SLC40A1 IFI30 LRRC25 FYB1 CCL18 C1QA SIGLEC1 CMKLR1 MMP19 IL2RA SLAMF8 TCF21 OTOA MS4A4A TREM1 ITGAX TREM2 RGS1 PYGO1 FCGR1A GPR146 CCL3 CD209 C1QC PLA2G7 FCER1G ARHGAP15 GIMAP5 LAIR1 SRGN ITGB2 HTRA4 FOLR2 GPR34 FZD2 LILRB5 SPI1 CCL3L1 APOE ADAP2 CCDC160 MS4A7 CCL4L2 CSF2RA ACP5 SDS VIM IGSF6 ADORA3 DOCK2 MPEG1 FPR3 BTK KRT36 TMEM213 APOC1 A2M COLEC12 TYROBP LY86 RNASE6

Column: cd-23-0857_table_s4_suppst4.xlsx-Epithelial_F1-pEpi11_FU1_shared_B_ASCL1
Genes (89): HOXD11 SEPTIN1 PRUNE2 ST18 EPHA7 PKD2L1 CT45A1 BEST3 NEB RIMBP2 SYT2 PEG10 ENO3 INA HES6 NUPR1 SDK2 TNNT1 HOXB8 FGF14 TMEM255B NOL4 ELOVL2 BEX4 MTMR7 SPOCK1 SV2B DDC AKT3 CGB2 DPYSL3 BEX1 AMACR BHLHE22 GRP POU4F1 CACNA1A OPRD1 KCNH6 SLC38A11 PGM5 RBM38 OR51E2 ASCL1 NCKAP1L KIF5C CDKN2C KCTD12 VTN SGCE PRR18 BCAM SLC7A14 BEX2 INSM1 ETV1 ANK2 SEC11C CALCA GRIN2C MMP9 SLCO3A1 WFDC2 SERPINF1 CRMP1 HOXB5 CAMK1D MAP1B MAGEA1 ARHGEF7 VWA5B2 RETREG1 FGF9 SCGN PEX5L CMIP JAM3 CNKSR3 SYT1 CBFA2T2 PDZRN3 ELAVL4 DLL3 RIMS2 NOVA1 DNAJC6 SCN3A RTBDN TOX

Column: cd-23-0857_table_s4_suppst4.xlsx-Epithelial_F1-pEpi12_FU1_shared_FU2
Genes (69): CMYA5 BMX TRPM5 TAMALIN PIK3CG MATK HTR3C PLEKHG7 HMX3 DCLK2 HTR3E PIK3R5 OGDHL PSTPIP2 POU2AF2 GPR42 PLCB2 AZGP1 LIPG OBP2A ALOX5 DKK3 ITPRID1 LRCH2 OR14A16 SGCG POU2F3 PTPRC B4GALNT4 PDE2A HPGDS CD300LF PTGS1 HCK FAT3 KCNQ4 CORO2B IL25 GNAT3 ABI3BP NPY PTPRT RGS13 GFI1B ZNF804B ALOX12B TNN KIT ELFN2 TAS1R3 GNG13 CHAD SH2D6 ADAMDEC1 SDC2 PLPP4 DGKI IRAG2 SH2D7 CRTAC1 AVIL CLEC17A MELTF GABRA4 CCSER1 NRGN FYB1 LRRN2 PLCG2

Column: cd-23-0857_table_s4_suppst4.xlsx-Epithelial_F1-pEpi13_FU1_shared
Genes (84): CNFN IL36RN SORBS2 GRID1 S100A8 PRDM1 PI3 C15orf62 PNLIPRP3 S100A12 CYP27C1 SLC49A3 STING1 HEG1 HSPB8 SPRR1B SPRR2E GNA15 FOXE1 VGLL1 FSTL1 TGFA SH2D1B SORCS2 RDH10 KLK7 SPRR2F KRT23 PRICKLE4 SPRR2A HEPHL1 HOPX ARHGAP10 SLURP2 AIF1L PLAT NIBAN2 IL23A PITX1 KLK8 ECHDC3 S100A7 MYLK4 GLUL RGS10 ZNF426 HS3ST1 SPMIP8 KLK12 KRT80 CXCL8 KLK9 DEFB4A KLK6 VAV1 CITED2 GLTP PRSS22 SPRR2D SLPI CXCL1 PEA15 PRSS27 SPRR1A GABRP MAB21L4 SPRR4 SH3GL3 NOXO1 KAZN ST3GAL4 UPK3B RAB31 C6orf132 CXCL6 MAL CLIC3 KRT24 KLK13 S100A9 CHAC1 CARHSP1 ANXA1 DKK4

Column: cd-23-0857_table_s4_suppst4.xlsx-Epithelial_F1-pEpi14_FU1_shared_FU2_TFF3_SPINK4_MUC2
Genes (86): HPCAL1 LRRC26 CDC42EP5 ESPNL CLCA1 CHST5 C12orf57 ST6GALNAC1 SPDEF PROZ SH3BGRL3 GPR153 UGT2B7 CCDC60 SMIM33 CCL24 C3orf70 NPDC1 LGALS4 SPINK4 FRZB CHRM4 SCGB1C2 CHRNA5 NEURL1 FAM3D TBX10 RAB26 GSN KLK15 HES6 PRPH2 ATP2C2 SELENOM MB DNAJC10 APOBR NXPE2 FCGBP CREB3L1 ENTPD8 CYP2A7 TFF3 DLL1 RETNLB TMEM61 TTC39A HOXB13 DMPK SMIM31 REG4 GNE GALNT8 TPSG1 PTGDR2 CHRNA7 REP15 WNK4 SLC50A1 KCNMA1 SMIM3 TIGIT HEPACAM2 MUC2 ITLN2 TMEM210 CBFA2T3 NXPE1 RAB15 RAP1GAP BCAS1 IFI27L2 CORO1A KLK1 CRACR2A ABCA4 KIF19 URAD ITLN1 ATOH1 RASD2 ZG16 DYRK4 UBTFL1 TOX ITM2C

Column: cd-23-0857_table_s4_suppst4.xlsx-Epithelial_F1-pEpi15_FU1_unique
Genes (79): NOTUM LIMD2 GRN APOD MATN2 ENTREP2 GSTA3 CYP2W1 TNNC2 TBX18 OSR2 AKR1C4 FGF13 REC8 WDR72 IFI30 DNAH11 C20orf204 ITGA9 FILIP1 ISYNA1 CEP15 SPDYC RAB34 CARMIL2 UPK1A GAD1 CCND2 TPM2 FKBP10 TSTD1 FBLN2 FOXH1 LGR6 IGF2BP1 ROBO2 SYNGR4 SOX18 RPL39L EDNRB TNNC1 MFAP2 HSPB6 SPEG EVX1 PRAC1 MYBPHL CALCB WASHC1 ARF3 CNPY3 CNMD SP5 UPK3A CAMP KCNC2 TGFBR3L QPRT DYDC2 MGMT DPEP1 SFTA2 NENF PRAC2 PTK7 CLDN3 CPVL APBB1IP ALKAL1 KRTAP3-3 LY6G6D GPNMB CPA6 SEMA3D CERCAM NES PAK5 CTXN1 RAMP2

Column: cd-23-0857_table_s4_suppst4.xlsx-Epithelial_F1-pEpi16_FU1_unique
Genes (87): EDIL3 MSN AXL PLAAT3 TBCB FXYD5 TWSG1 SRPX QPCT PCDHA12 CGB7 TSPAN4 PSENEN FKBP10 LUZP2 CHST11 FOXS1 RSPO4 TIMP4 PMEPA1 EIF4EBP1 L1CAM HMGA2 CRTAP ITGB6 BEX3 CTHRC1 FAM133A ISYNA1 TGFBI CAPG CGB5 TCEA2 UBASH3B DKK3 ADAM19 FLNA VAT1 ITGB1 ISM1 B3GALNT1 PRSS23 BMP6 TFPI2 LGALS1 STRA6 PFN2 SERPINE2 TUBB APOBEC3G CTSZ PPP1R14A CGB3 STAC FCER2 CLDN6 UCHL1 TDRD1 COL6A2 FAM216A MMP7 RBP1 PGAM4 PCOLCE2 LAMC2 LAMA3 DCBLD2 APOE EVA1B H2BC12 WDR54 CMTM6 SPMIP8 GPAT2 CPZ DLGAP3 DMKN LAMA4 LTBP2 ADAM8 OLFML3 MXRA8 MAGEB2 THBS1 IL13RA2 KRT7 CD109

Column: cd-23-0857_table_s4_suppst4.xlsx-Epithelial_F1-pEpi18_FU1_unique
Genes (60): CIART WDR81 ALOXE3 MAGEB1 JMY CENPM H4C8 HECW2 APOBEC3B MAGEA9B UAP1L1 TPP1 KLHL38 RFPL4A OSER1 SPHK1 CSAG2 KLF11 POLD4 TXNIP KLHL21 FMR1NB CDYL RIPOR2 RMND5A ATP6V1C1 ANKRD33 GPR176 COLEC11 SHISA8 FBXO32 KLF15 FBXL20 CACNG6 AP5Z1 TCERG1L H4C15 AGPAT5 MAD1L1 RBM20 CEP85 ROPN1B GPSM1 LAMA4 ABCA13 KCNK9 PNMA5 TKTL1 RFPL4AL1 METTL27 ZNF292 LCN2 MRGPRE IGF2R CBLL1 NR1D1 ZNF727 DDIT3 MACROD2 H4C14

Column: cd-23-0857_table_s4_suppst4.xlsx-Epithelial_F1-pEpi18_FU1_shared_parietal_ATP4A_ATP4B
Genes (90): CDH2 SIGLEC11 IDH2 ESRRG SMIM38 ATP4B APOBEC2 FRMD1 GPC3 MPC1 LRIG1 GABARAPL1 MYO18B CYB5R1 TRIM50 FGD4 PTGER3 ZNF385B SERPINA5 SLC25A4 G0S2 KCNE2 CLCNKA IGFBP5 TBC1D14 LIFR COL2A1 ALKAL2 KCNQ1 RAP1GAP SLC16A7 BMPR1B TMEM132B ETNPPL NCAM1 SULT2A1 KCNJ16 DNER RPRM CBLIF TMED6 IGFBP2 SCPEP1 PLCXD3 ESRRB FABP3 FUT1 TFR2 FGG SIK2 PXMP2 LDHB CHST3 DUSP4 CPM HRH2 GREM2 HACD1 EGR2 SLC2A12 SEPTIN6 CPA2 FGA CKMT2 DOCK2 GLOD4 SH3GL2 RGMB GUCA1C HPN PDGFD TPD52L1 SLC60A1 ADGRD1 CCNJL CKM HSPB7 CLIC6 TM7SF2 RAB11FIP2 GRIA4 SYNE1 GBGT1 AQP4 CLCNKB CYFIP2 ATP4A GPR155 CKB KLHDC8A

Column: cd-23-0857_table_s4_suppst4.xlsx-Epithelial_F1-pEpi19_FU1_shared_enterochromaffin_cells
Genes (83): PAK3 SV2C FAM163B GDF7 EBF1 KCNJ8 PTF1A SLC35F3 SMOC1 BSN TPH1 HDC CAVIN3 CDHR3 VSTM2L TRPA1 RBPJL MATN4 GRIA2 MMP16 RADIL DIRAS3 NPHS1 SPX FGL1 LRRTM4 KIF1A IQSEC3 KCNK3 ECE2 CPA1 LZTS1 PDE10A AZGP1 MAOB MARCHF11 SERPINA10 CHRNB2 NTRK1 SYN1 SPATS1 SLC8A3 ALDH1A1 SLC7A2 SEC14L6 SLC18A1 ZMAT4 CACNG2 ERP27 GFRA3 LHX5 H1-8 CORIN IFI6 NPW CLDN10 RUNX1T1 SLC8A2 KIRREL2 CCDC184 PTPRN DOK6 PCDHA10 GALNT16 PAPPA2 SLC18A2 CHGA INSRR MAT1A P2RY14 RAB3C OR52L1 SRSF12 NALCN FAM171B CLPS CERS4 CCKBR ITGBL1 DPP6 FBLN7 MTUS2 TCEAL2

Column: cd-23-0857_table_s4_suppst4.xlsx-Epithelial_F1-pEpi20_FU1_shared_B
Genes (87): COL13A1 TPGS1 ADGRB1 EIF1AY FGFRL1 GBP4 STK38L CCL20 CARD16 IL15 ZNF511 TSPEAR ARID5B HUNK MAP3K8 DDX21 STK32C PLA2G2A EIF3A CDX1 LGR5 GSDMA AXIN2 PON2 STAT1 GBP1 NOD2 BUB3 IFITM10 PSAT1 PLA2G4A GALNT9 CYB5B TACR2 GABRB1 TST HBA2 ASB4 PUM3 GLIPR1 MRPL50 HGFAC PTGS2 CATSPERQ RAB11FIP1 SOD2 VDAC2 BMP4 LRP8 RGS12 NOLC1 LIF MEGF6 SLC28A3 KCNQ2 SLC12A2 RUBCNL OSBPL5 CD177 PTCH1 KCTD17 BIK UBD EPHB2 CASP1 SAA2 TMSB10 SAA1 CCND2 PCCA ITGA6 VSNL1 NET1 CMTM6 CTNNB1 TASOR2 TSNARE1 LCN15 KIF26A ASS1 SET ATP1B1 PLAUR SUPT4H1 SMIM3 APBB2 NOS2

Column: cd-23-0857_table_s4_suppst4.xlsx-Epithelial_F1-pEpi21_FU1_shared
Genes (87): AFG2B TMPRSS11E CNFN KIFC3 PORCN CRISP3 SPRR2F CYSRT1 MACO1 ZNF92 PLAC8 CSTB SPRR1B ABHD5 SASH1 MAL EPHX3 PLEKHF1 GRPEL2 NDFIP2 PPP1R3C STEAP4 S100A9 CLDN17 LRG1 KRT78 A2ML1 SPRR2E SH3BGRL2 MXD1 ALOX12 VASN CHAC1 SPRR1A WWTR1 PHLDA1 PPL SPRR2B ANKRD37 TPRG1 RASAL2 ARK2N MGAT1 SPNS2 ZNF365 TRIP10 ECM1 COXFA4L2 SPRR2A MARCHF5 SNX9 C3orf80 DKK1 CRISP1 PRSS27 SPINK5 LNX1 CIMAP2 LMO2 CRCT1 RNF222 GNA15 NKAIN1 ITPRIP CGNL1 SERTAD2 SCEL RELN AIF1L SPRR2D PRICKLE4 MAB21L4 TTC9 IL36A IL1RN PSMC6 METRNL MUC22 SPRR3 C6orf132 MUC21 FLG PABPC1 CRNN GYS2 SPRR5 TMEM40

Column: cd-23-0857_table_s4_suppst4.xlsx-Epithelial_F1-pEpi22_FU1_shared_ISG
Genes (88): CFB PLAAT2 NEXN IFIH1 OAS2 CXCL10 ETV7 TGM2 MX1 APOL4 HAPLN3 SOCS1 TYMP UNC93B1 USP18 OAS1 CFH CXCL11 H1-0 GBP4 RFPL1 OASL IGFBP4 AIM2 ISG20 CMPK2 DYNLT1 PPM1J HERC5 APOL2 RIPK3 IDO1 SPOCD1 GRIN3A BATF3 TRAFD1 SPATS2L TAP1 OAS3 ZBP1 MMP13 IL18BP RIGI CIMAP1B TNS4 TNFSF10 BATF2 PML SAMD9L IFIT3 GBP1 LY6E IFITM2 IFITM1 IFIT1 SERPING1 IFI16 WARS1 PCDHB7 IFNL2 MX2 SHANK2 MYEOV SEPTIN4 IRF7 LAP3 IFIT2 FBXO6 TRIM22 ISG15 PCDHGA7 IFI35 LAMP3 EPSTI1 MSRB1 CTRB2 SECTM1 TCIRG1 SLC15A3 PSMB9 MCUB CTSS RSAD2 VAMP5 TNFSF13B UBE2L6 LIF IFITM3

Column: cd-23-0857_table_s4_suppst4.xlsx-Epithelial_F1-pEpi23_FU1_unique
Genes (81): CIMIP1 ADAMTS18 TRH CES5A FSCN1 TGFB2 CADM1 CLDN10 SERPIND1 PON3 IGF1 GJB1 EMX2 WIF1 SDC2 CPB2 ATP6AP2 RTL9 RBP1 PRAME TWIST1 NTRK2 FMO3 SLIT3 HOXD9 BAMBI WFDC9 SHISA9 FBXO17 KREMEN1 GSX1 SMOC2 MEST TTYH1 PCP4 LKAAEAR1 NFE2 RCN2 EMID1 LHX1 AJAP1 OTOG GPR37 TUSC3 FGF8 FGF19 UGT2B4 CST1 HOXD10 CTNNA2 PON2 COL9A3 ZIC4 GPR50 EVA1A SALL1 APCDD1 ASPSCR1 CHL1 SLC22A31 SIX2 EGFL7 TNFRSF19 CD8B PPP2R2C SNORC SLC1A5 NKD1 ZIC1 FLT4 SRARP NOTUM IGFBP5 RCN1 CST2 GGH TAC1 FGF3 SYNPR NTNG1 ANOS1

Column: cd-23-0857_table_s4_suppst4.xlsx-Epithelial_F1-pEpi24_FU1_shared
Genes (65): GAGE2A CERCAM LOXL2 VSTM1 SLIT2 ANKRD1 GABARAPL1 SYDE1 KCNE5 GJA4 PRR23E ADAMTS3 NPPB ZNF114 TWIST1 CYP26A1 EFNA1 DPPA2 SAA1 PNMA8A PROSER2 CLIC4 EPOP LEP PSG3 SH3GL3 COL1A2 IL6 PRR20G TPTE SPARC FGF21 PSG5 NOG TFPI2 BHMT2 CEACAM21 SLC2A3 EZHIP NXNL2 LYNX1 CTAG1A NOCT GATA3 HS3ST3A1 BIRC7 GAGE1 KHDC1L SUN3 EDN2 DCAF12L2 ACTC1 MAGEA10 SYCE1 LTA LY6K IGFL1 B4GALNT1 SERPINB9 BMP5 ATP6V0A4 GJC1 PALM2AKAP2 SLC6A15 LILRA2

Column: cd-23-0857_table_s4_suppst4.xlsx-Epithelial_F1-pEpi25_FU1_shared
Genes (94): EGFR SDCBP2 OAS3 CD55 IFITM3 RHOC SNX8 PSMB9 TAP1 PDZK1IP1 DSC2 UBD HLA-F STK17A SH3BGRL3 SLC52A3 UBR4 RAC1 SP100 RALA KRT7 CEACAM1 ISG15 H2AC6 TNFRSF6B IFIH1 CDA AHNAK2 UPP1 CALB1 FERMT1 HLA-E LAMB3 KRT18 STAT1 MDFI RBCK1 CDH15 CLIC5 PSMB8 GSTP1 ITGB4 PLAUR ANXA2 MUC12 YKT6 SEC61B IL32 IRF1 KRT8 ITGA2 S100A11 FSTL3 PLEC SELENOS DNAJB2 OAS1 ZBP1 HES4 IRF7 CAPG SULT2B1 ETV7 IFI27 C4BPB PINK1 TAX1BP1 CCL15 DYNLT3 RHOF AGTRAP ALPG TUBA4A PMEPA1 RNF213 LGALS3 IFI35 ARHGEF18 CDKN2A CDC25B S100A6 PRSS3 FTH1 NUDT14 WARS1 SEC61G CLTB PDLIM7 DNTTIP1 C19orf33 ALPP ISG20 EPSTI1 HSPA5

Column: cd-23-0857_table_s4_suppst4.xlsx-Epithelial_F1-pEpi26_FU1_shared_enteroendocrine
Genes (89): SLC8A1 SCG3 BTBD17 RTL5 DEPP1 CAMK2B FFAR3 C4A TMIGD1 S100A1 HIC1 SERPINA6 FGFR1 LMCD1 APLP1 FRMPD4 ASGR1 NKX2-2 NR4A3 PLEKHO1 TCEAL2 VSTM2L PALLD SLC22A17 HELT SMOC1 LY6H VTN DSCAML1 MAMLD1 TMEM132C PPP1R1A CYTL1 SLC12A5 GHRL WNK3 BHMT SNAP25 ABCC9 DIRAS2 SRRM4 CPE PGAM2 AOX1 PTPRN TMOD1 SNTG1 SYT5 PTCHD4 PBXIP1 ATRNL1 ARC CFC1 NSG2 APBB1 AGT GDAP1L1 SYT14 TTR NALCN INHBA GNAO1 SLC16A12 CNTN4 ACSL1 DIRAS1 RAPGEF4 VGF KCNJ5 MMRN1 WNT4 PCSK1 SYT4 STXBP5L CDK5R2 SLC30A8 CDH10 SEPTIN5 PDE8B GC CNIH2 TMEM190 UNC80 MAP2 MBOAT4 MAP6 CLU NNMT SERPINA10

Column: cd-23-0857_table_s4_suppst4.xlsx-Epithelial_F1-pEpi27_FU1_shared_proliferation
Genes (100): PRR11 UBE2C PSRC1 SAPCD2 ARHGEF39 NCAPH CDC25C GPSM2 CKAP2 DEPDC1B UBE2S KIF20B SPC25 NUCKS1 SGO2 PLK1 HP1BP3 CKAP2L GTSE1 AURKB FOXM1 PTTG1 BUB1B BIRC5 CDCA3 CCNF CDCA8 KPNA2 TROAP DEPDC1 ASPM HMMR RACGAP1 PIMREG TUBB4B KNL1 SMC4 ANLN NUSAP1 KIF11 TOP2A KNSTRN CCNB1 CKAP5 TUBA1C CCNA2 CDC20 PRC1 ARHGAP11A HJURP ARL6IP1 PHF19 KIF2C TPX2 TTK CKS2 CCNB2 SPAG5 TACC3 NUF2 PIF1 ECT2 TUBA1B KIF18A OIP5 MAD2L1 KIF14 INCENP DLGAP5 CEP55 KIF23 CENPE CDCA2 H2AX HMGN2 CDKN3 CENPF SGO1 HMGB2 MIS18BP1 RAD21 MKI67 KIF20A LMNB1 CENPA DBF4 AURKA NCAPD2 KIFC1 CENPW IQGAP3 BUB3 NCAPG NEK2 CDK1 PBK NDC80 TIPE1 BUB1 KIF4A

Column: cd-23-0857_table_s4_suppst4.xlsx-Epithelial_F1-pEpi28_FU1_shared_B
Genes (81): C2 PGAP3 SUB1 CACNB1 CSAG3 MAGEA12 PSORS1C2 CLDN4 SPESP1 GNG10 MRGPRG MIEN1 ZDHHC24 CYP51A1 STARD3 FBXL20 CTNNB1 CSAG1 ELF3 NENF LAPTM4B RAMP1 BET1 SMPX HTRA1 GTF3A RPL19 AKR1C4 C11orf97 CSF3 MAGEB5 TMEM74B ANKIB1 PLEKHB1 TACC1 MCUR1 DNLZ TUBB2B CLCN4 CEBPD CDK6 NEIL2 NEUROG3 FDFT1 CCL20 ATP6AP2 IRF2BP2 CIMAP3 GRB7 NDUFC2 MAGEA3 GRID1 METTL27 NEUROD2 TMEM176A ULK4 MED1 TMED10 DHRS2 MAGEA6 PPP1R1B ERICH3 AMACR CTAG2 PEX39 TMEM176B CDK12 MDK ERBB2 CSAG2 TEX13C CXCL5 PLXDC1 GUK1 ARID3C GPR161 BPIFA2 CXCL2 TRAK1 LGSN TRIM31

Column: cd-23-0857_table_s4_suppst4.xlsx-Epithelial_F1-contaminant_3
Genes (59): ITGA8 MZB1 RGCC SPACA3 TENT5C CCDC39 TNFRSF17 CIBAR2 JCHAIN LRRC8C CCDC160 AMPD1 PTHLH CD48 TAGAP TSC22D3 STAT4 GXYLT2 TNFRSF13B ARSB TMEM156 CD79A SFMBT2 C6orf15 CHST2 SLAMF7 PGLYRP2 TNFRSF4 PIM2 LY96 SRGN DNAAF1 MYL2 NLGN2 CD27 PPP1R16B FCRL5 PHACTR1 GABRB1 DDIT4 FKBP11 ITGA4 CYRIA MSMB TGFB1 LAX1 CD79B P2RY8 DERL3 TNFRSF18 MMRN1 ASB15 SPINK2 AOC2 ZAP70 WIPF1 THEMIS2 IGF1 AEBP1

Column: cd-23-0857_table_s4_suppst4.xlsx-Epithelial_F1-pEpi30_FU1_shared_NFkB
Genes (93): KLF2 LDLR KLF4 AREG RASD1 CD55 IER3 ZFP36 NR4A2 JUND EGR3 BAG3 RSRP1 PMAIP1 HEXIM1 FOS SOCS1 SLC38A2 KDM6B PLK2 CCN1 PPP1R15A ATF3 MYADM FOSL1 JUNB HSPA1A BCL3 PIK3R3 EGR1 BTG1 IFRD1 CLDN4 PPP1R10 PLK3 HSPA6 TRIB1 BRD2 ARL14 SGK1 CCNL1 NRARP ZC3HAV1 TNFSF9 INTS6 DNAJA4 IER5L DNAJB1 NR4A1 TNFAIP3 ZFP36L1 MAFF IER2 ETS2 HBEGF CLK1 CSRNP1 DNAJA1 NFKBIA HSP90AA1 BTG2 KLF6 PFKFB3 CBX4 IER5 ERRFI1 NFKBIZ ITPKC TUBB2A SERTAD1 DUSP1 UBB HSPA1B DNAJB4 ZC3H12A OVOL1 RHOB HSPH1 JUN ELF3 NUFIP2 SOCS3 CDKN1C ZFAND2A MAFB CHORDC1 GADD45B UBC MCL1 EIF4A3 FOSB ID2 TENT5A

Column: cd-23-0857_table_s4_suppst4.xlsx-Epithelial_F1-pEpi31_FU1_shared_MHCII
Genes (86): SAA2 MIA RFX5 SLC27A1 HLA-DQB1 HLA-DMB HLA-DQA1 TCN1 TCEA3 HLA-DOA ASPHD1 CCL28 BPIFB1 CALHM2 S100A1 SELENBP1 PBXIP1 HLA-DRA LYRM1 ADRB1 NPDC1 PROCR LINGO1 C1R MUC1 LY6E LRRTM1 ELF5 CPVL CIITA ADRA2A SPINK1 OBP2B HLA-C OR51B5 LAMP5 GSTM3 RPS27 CD74 DMBT1 LCN2 HMCN2 HLA-DRB1 F5 GATM SAA1 HLA-DRB5 RNASET2 CXCL17 MUC4 ARMCX6 SELENOM RILPL2 CFB PDZK1IP1 HLA-DMA FAM3D TMPRSS3 CD47 C3 C2 CMTM7 ASS1 CTSH PYCR2 HLA-DQA2 TPM2 CA4 VSIG2 EYA2 CITED4 HLA-B HLA-DPA1 CST3 HLA-DPB1 UPK1A BST2 MYL9 PRRX2 ADCY5 ADAM15 PLTP TMSB4X SIPA1 MUC20 PLAAT4

Column: cd-23-0857_table_s4_suppst4.xlsx-Epithelial_F1-pEpi32_FU1_shared_mesenchymal
Genes (85): TDRD12 HSD17B1 CALD1 CT45A10 EFHD1 MAGEA4 NKAIN4 HSD3B1 ACKR2 OLR1 SAP25 SERPINE1 MAGEB1 PSG6 TIMP3 MXRA7 MYCT1 IGFBP3 CAVIN1 RIPOR2 TGM2 SLC18A3 EBI3 TENM3 TMEM52B VIT FABP7 PSG9 FN1 XAGE3 THSD7A SFRP1 ODAPH IGF2 FBLN1 PSG5 SLC2A3 FBLN2 CLDN6 NRK ATP1A4 DACT2 CHRD OLFML3 HEG1 CSF2RA PSG2 WNT7A SAA1 COL5A1 PTGES GJA5 PSG4 GLDC CSF1R TSPY1 LOXL2 ZBED2 CCDC80 FSTL1 TCF15 XAGE2 CDH19 LGALS14 MFAP5 TFPI2 CCIN COL4A1 AADACL3 ARHGAP29 NLRP7 TSPY9 SERPING1 NLRP2 SPARC BASP1 COL4A2 ART4 GATA3 SLC6A2 PSG1 ADAMTSL4 POMC CORO6 CHI3L2

Column: cd-23-0857_table_s4_suppst4.xlsx-Epithelial_F1-pEpi33_FU1_unique_LRP5
Genes (95): DAB2 RANBP1 SCD MYEOV C11orf24 CHKA FUT4 STEAP1 UQCR10 THAP5 COMT CTTN METRN GUK1 LRP5 MRPL21 TCIRG1 DLD MIF NDUFS8 COL17A1 BID ALDH3B1 PES1 LAMB1 ANO1 TCEA1 ADAMTS2 PNPLA8 TRPS1 SNU13 MET PPP6R3 UNC93B1 IGHMBP2 DNAJB9 TESMIN CHCHD10 LTO1 ARHGAP4 SELENOH SHANK2 S100A4 LMTK3 EIF3H STUB1 EIF4EBP1 TMEM123 S100A13 ENY2 TAF1D DESI1 PRODH FOXL1 ARPC1A TNFRSF11B S100A6 XBP1 ASPH UBE2L3 EPN1 IFITM1 CEACAM5 C12orf75 SFTA2 CEMIP CCDC85B CPT1A RPS26 ST7 ZNF706 RERGL NMB ARPC1B TES TTYH3 CEACAM6 HDHD5 KMT5B TPCN2 KIAA1549L FUOM CAV2 SLC25A1 CCDC190 COTL1 FFAR4 CAPZA2 CCND1 CALB2 FGF3 HOXC10 TMEM176A BIK ZYX

Column: cd-23-0857_table_s4_suppst4.xlsx-Epithelial_F1-contaminant_4
Genes (62): SCGB2A1 TMEM204 TOGARAM2 CD3D SCG5 UTF1 CD38 LOC102723407 TAAR1 PDGFRL TMEM130 GFRA1 C6orf58 TTC23L CIBAR2 PAM ITGA4 HTR1E DERL3 SLC6A17 CABCOCO1 CTSW JCHAIN DUSP26 TMEM270 CCR10 TPST2 JSRP1 SRGN SLAMF6 TNFRSF17 LILRB1 CNIH2 FAM163A NRROS FFAR3 CCR1 GSTM5 COL24A1 DNASE2B HERPUD1 P2RY8 C3AR1 PIRT RNF150 PRKAR2B CHRNB2 CPE PAIP2B CLTRN IL21R TNFRSF13B MZB1 TRAT1 MEI1 PNOC TXNDC5 FAM13C CGA CD27 KCNA3 CYRIA

Column: cd-23-0857_table_s4_suppst4.xlsx-Epithelial_F1-pEpi35_FU1_shared_metaplasia_TFF1_MUC5AC
Genes (95): BCAS1 CAPN9 XAF1 CA2 REP15 RASEF PAQR8 B4GALNT3 VILL PLA2G10 FER1L6 EEIG1 VSIG1 UPK1B GALNT7 S100P FXYD3 SULT1C2 SOSTDC1 VSIG2 MMP28 TSPAN1 SLC7A8 SLC44A4 GALNT5 GKN2 MUC1 CTSE SPATS2L GPX3 HPGD RAB37 RASSF6 SGSM3 EFHD2 PKIB PLAAT2 SPTSSB CAPN8 AKR1C2 B3GALT5 SYTL5 SLC9A1 MUC5AC NKX6-2 RAB27B AHNAK GALNT6 B3GNT6 TFF2 FAM177B CTNNBL1 APOL1 GSN CCDC68 SMIM14 CYSTM1 ERLN CYP3A5 ATP2A3 IFI27 CEACAM5 DDX60 CCL28 LGALS9C COL17A1 SYTL2 RAB27A SYTL4 RNASE1 AKR1B10 CYP2S1 PSCA TFF1 PSAPL1 MLPH SLC5A5 CLDN18 LGALS9B PLXNB2 MYRF ACER2 CACFD1 SMIM22 FSIP2 ABCC5 SPINK1 OSBPL7 TRANK1 RFLNA GKN1 CREB3L1 PLCXD1 MUCL3 FMN1

Column: cd-23-0857_table_s4_suppst4.xlsx-Epithelial_F1-pEpi36_FU1_unique_IL17C_IL20
Genes (77): IL1A EPHX3 SACK1A KLK6 AIF1L ST3GAL4 IL20 PTPN13 BPGM MAB21L4 SPRR2A MUC21 ZNF185 ATP6V0A4 TNF SH2D3A CUL4A TGM3 SPINK8 CPA4 TINF2 PLAU KLK7 GLUL PLAT PLIN3 IL17C TPRG1 TMPRSS11B CXCL8 SCNN1D CCL20 LRRC32 B4GALT1 CEACAM7 LMO2 RHCG ALOX15B KRT16 SRPX2 UPK3B GNL3 NTHL1 SOWAHC CRYM PRSS27 VSIG10L RAET1L MDFIC MARCO NCCRP1 CD177 PP2D1 EREG STX11 SNCG PPP1R14C DAPP1 ITSN2 PORCN F3 IL36G WTAP IL23A SPRR2D SPATA46 TUBB6 KLK5 SLC10A6 SPRR3 PLK3 CYSRT1 SLURP2 RBMS1 SPINK7 TMPRSS11E EMP1

Column: cd-23-0857_table_s4_suppst4.xlsx-Epithelial_F1-pEpi37_FU1_unique
Genes (83): DEFB4A CDKN2AIP TMPRSS11F SPEM2 TEDDM1 B4GALT1 DLL4 GRPEL2 FOXC1 GLIPR1 RIN3 CSNK1E MARCKS SYNGR3 POLB TTC22 H2AC25 HS3ST1 DHRS9 DUOXA2 TRIM17 YPEL4 ATP6V0A4 CITED2 GPCPD1 MCHR1 HHIPL1 NDRG2 A4GALT LRRC32 PIK3IP1 TSPAN6 ABCA1 CAB39L PDZD2 PLAT HEG1 CCDC69 H1-2 SACK1D KYNU SLC12A6 GK ASCC2 CCL22 STEAP4 CD200R1 TMPRSS11D PDP1 RAB31 DEFB4B AMPD3 TXNDC2 RAB9A DUOX2 CLCA4 ICAM1 FMO2 RBMS2 RAB42 MARCO ANXA9 SPDYE9 SMNDC1 HEPHL1 F3 NDRG4 KLK7 TNFSF11 MAPK10 SMS TCP11L2 TMEM86A SNX18 KLK5 RDH10 SAT1 RBKS LPIN1 ADGRF1 JMY HSPB8 ERO1A

Column: cd-23-0857_table_s4_suppst4.xlsx-Epithelial_F1-pEpi38_FU1_shared_gastric_mucosal_MUC6
Genes (91): CLDN2 SBSPON ACSM5 ARHGDIG PRR4 NPDC1 BPIFB1 ZG16B SLC1A2 SERPINA3 STK32B SSR4 CLU GPRC5C MIA PDIA2 C6orf58 GAMT TMED6 FMOD RGS5 LDB2 SCUBE2 EPHB3 LIPF GPER1 ITM2A HPN FXYD4 CXCL17 REG3A SCTR FUT9 TCN1 CYP4X1 LARGE2 MSMB PGA5 CTSF FAM240C SPDEF TESC PTPRZ1 C12orf57 PGC PGA3 FAM3D CDC42EP1 C16orf89 DZIP1L P3H3 PDILT SERPINA1 FAM107B NR2F2 LRMDA LTF KCNK2 CIRBP MUC6 ST6GALNAC3 PTP4A3 SPATS1 CREB3L4 GP2 CAPN6 PRSS54 HOMER2 PGA4 NUCB2 A4GNT ZNF503 TFF2 LYZ ETV5 CHRM3 COL11A2 AQP5 HLA-DMA FBP2 ELAPOR1 NFIC DCHS2 ENAH SERPINA4 COLGALT2 SLC12A2 PLTP GNMT CD74 GPT2

Column: cd-23-0857_table_s4_suppst4.xlsx-Epithelial_F1-pEpi39_FU1_shared
Genes (78): RNF149 VSIG10L IRX1 KLK12 TMPRSS11F HEPHL1 SERPINB11 SACK1A STRA6 CXCL6 RHCG TGM5 SNTG2 PRDM7 SERPINB4 TLR2 SORCS2 LRG1 CLCA4 S100A7 TMPRSS11D SH3PXD2B SERPINB1 PLAT ARRDC4 KLK13 CSGALNACT1 ATP6V0A4 ATP12A DOC2B NOD2 LY96 PGLYRP3 CYP2E1 DUOXA1 TMPRSS11A GJB6 IL10 TNFSF10 CAPN14 IL36RN COL8A2 VWF SRD5A3 GJB2 TPRG1 CYP27C1 SBSN SERPINB3 MPZL2 TGM1 ADGRF1 IL36G RHD KRT24 EPHX3 MBOAT2 VAMP5 S100A7A P2RY6 SLPI HS3ST1 TNIP3 KLK8 TGFA SLC10A6 A2ML1 CEACAM7 PI3 S100A12 MTNR1A SERPINB13 TIFA FMO2 SAMD9 PEA15 NCOA7 CERS3

Column: cd-23-0857_table_s4_suppst4.xlsx-Epithelial_F1-pEpi40_FU1_shared
Genes (96): LAMA1 ENPEP ACE SSUH2 TM4SF20 TMPRSS15 C8G SLC15A1 APOA4 CYP4F2 B3GNT8 ANKRD9 ENPP7 FBXO2 ACY1 MEP1A IL32 ASAH2 NAALADL1 AQP7 TMEM220 MGAM CD68 MUC13 SULT1A2 S100G SLC6A8 CD36 CYP3A4 MTTP ACE2 MAF AQP11 RAB30 SLC28A1 GLRX APOC3 SELENOP SLC30A10 SLC6A19 ANPEP CDHR2 PPP1R14D AQP10 ACY3 ABCG2 TM6SF2 GPA33 FAM13A PMP22 ALDOC FADS6 PLIN2 SLC3A1 FABP2 C17orf78 GLTPD2 ATP8B2 OTOP3 SLC13A2 MME CIDEB ALDOB CYP2D6 SAT2 ALPI UGT1A1 MEP1B MYO15B CREB3L3 TREH PRAP1 SLC2A5 ACHE SMLR1 APOB SLC46A1 MPP1 CDHR5 CIDEC ADA C11orf86 MUC17 DPP4 ENPP3 MYO7B APOA1 SUSD2 SLC5A1 CYP1A1 C3orf85 LEAP2 ADIRF ERICH4 NPC1L1 TM4SF5

Column: cd-23-0857_table_s4_suppst4.xlsx-Epithelial_F1-pEpi41_FU1_unique
Genes (85): CXCL1 APOBEC3A KLK4 SWAP70 COXFA4L3 SORCS2 KLK9 ELOVL4 FAM20C KRT17 RAB42 PIP HES2 RAB31 LIPN ESM1 KLHDC7B LCN2 ICAM1 RDH10 DUOX2 SLCO4A1 SPINT1 DNASE1L3 RNF225 TEX101 PTTG1IP POLB CYP2A6 PGLYRP4 TNFRSF6B CTSB IL1RAP TMPRSS2 SACK1A SDC1 PYGL COL8A2 ANXA1 GPCPD1 SAT1 CFB HEG1 VAMP5 CDH3 SAA2 SERPINA3 CEACAM1 HAS2 TRIM17 SRD5A3 GRAMD2B RP1L1 SERPINB1 SACK1D OSMR ADGRE2 BCAP29 DKK4 PDZK1IP1 TGFB1 CXCL8 HK2 MYO1B COX6B2 PXDN TACSTD2 ITGB8 IL36G TGM1 PLAT TGM2 BCAT1 CHI3L2 TSPAN10 TPM4 PRRX2 PF4V1 KRT16 SOCS2 GBP5 LEMD1 TMPRSS11A CCN2 FSTL1

Column: cd-23-0857_table_s4_suppst4.xlsx-Epithelial_F1-pEpi42_FU1_shared
Genes (95): TPT1 RPS21 RPS7 RPS29 GSTK1 RPS26 FCGRT RPL39 IMPDH2 RPS2 RPL14 EEF1G RPL18 RPS24 MPST SLC25A6 QTRT1 RPS4X COX4I1 RPL41 C12orf57 RPLP0 RPS27 RPL21 RPL22 RPS15 RPS4Y1 DMBT1 RACK1 RPL13A RPL31 RPL34 RPL18A RPS25 EEF1A1 TRIM54 RPL27A RPS18 SLC39A5 RAMP1 ALKBH7 RPS8 RPL28 RPS28 RPS12 RPL36 LGALS2 RPSA RPLP1 HMGCS2 RPS15A RPL36A RPL26 CDX1 RPS11 RPS14 RPL37 RPS13 CDC42EP5 RPS3 RPS23 NACA RPS6 RPL15 RPL37A CCL25 OLFM4 RPL24 RPL5 ATP5MC2 RPL32 RPS9 RPL11 RPL23A NOP53 RPL13 RPL12 RPL7A CLDN15 EEF1B2 RPL30 RPL17 RPL9 RPS19 EEF2 EIF3L RPL3 RPS3A RPL38 RPL10 RPL35A RPL29 RPL10A PFDN5 RPL6

Column: cd-23-0857_table_s4_suppst4.xlsx-Epithelial_F1-pEpi43_FU1_shared_normal
Genes (80): CHST7 GJB6 KEL FOXN1 WFDC5 DMKN KRTDAP THEM5 NSG1 DSG1 KLC3 SCUBE3 SACK1C USH1G CIDEA KRT1 ZNF385A ALOX12B HLF KRT16 KRT6A KRT6B GPR15LG HOXA7 KRT17 PERP ZNF750 PKP1 ATP1B3 LGALS7B ELOVL4 TENM2 AKR1C2 FABP12 CYP4F22 COL5A3 PERM1 GSTA4 HOXC13 KCNK7 ALDH3B2 EDDM13 MYCBP2 TMEM45A NTRK2 LTB4R ANKRD35 CLEC2B LHX6 RDH12 CLCA2 PTPRZ1 SLC16A6 GJA1 KLHL13 NAALAD2 RAB38 LPAR3 CARD18 DSP QRFPR DLX5 FAT2 BCL11B ADAD2 GBP6 CERS3 STEAP1B NDN KRT75 ELAC2 UPK1B NOTCH3 PLA2G3 GJB2 DSC3 TGM3 DLX3 SBSN ABCA13

Column: cd-23-0857_table_s4_suppst4.xlsx-Epithelial_F1-pEpi44_FU1_shared_FU2_NME1
Genes (99): MCM5 HSP90AA1 HNRNPA2B1 LSM3 PRDX3 ERH ATP5MC1 OSTC UBE2N SRSF3 ATP5F1A APEH XRCC6 TUBA1B HSPD1 PAICS GAPDH HNRNPK DCTPP1 MRPL17 ATP5F1C BCCIP RPSA SSR3 DDT PPIB HSP90B1 ALDH2 TUFM NDUFAB1 NQO1 ATP5F1B ENO1 RANBP1 NME2 AKR1B10 TPI1 HNRNPA1 PTMA SLC25A3 MANF UQCR10 SHMT2 HNRNPF HNRNPA3 SSBP1 HNRNPAB GPI GNPNAT1 EIF4A1 RAN TXNL4A TAGLN2 MRPL3 PSMA3 RHOA GINS2 DBI NPM1 NUCLEOLIN SEC13 ANXA10 AGR2 SNU13 RBX1 CACYBP H2AZ1 NDUFB8 C1QBP PARK7 PGK1 HNRNPM TKT HNRNPC CYSTM1 EIF5A TOMM22 NUDC PFN1 TSPO MRPS35 PGAM1 TIMM17A MRPS34 PHB1 TIMM8B NME1 COTL1 MGST1 CCT7 NDUFC1 MRPL51 ANXA5 SRPRB LRRC59 ALYREF PRDX1 VDAC3 HSP90AB1

Column: cd-23-0857_table_s4_suppst4.xlsx-Epithelial_F1-pEpi45_FU1_shared_FU2
Genes (78): ABLIM3 LMO2 NIBAN2 ARLN SAT1 NDRG2 MT1X TPD52L2 MT2A VAV1 HILPDA MT1M GRHL1 ZNF185 DUSP5 EMP1 CCDC69 COXFA4L2 ATG9B NAMPT ZNF365 TNFSF11 SYNPO2L HES4 PPDPF LCE3A KAZN RNASE7 CPA4 TGM3 SASH1 SPRR5 ZNF426 MT1E SLC24A3 CSTA HOPX PPL MYZAP LYPD2 DENND10 PADI1 CSTB MT1H KPRP SCEL SLURP1 TUFT1 LCE3E ARHGAP10 MT1G MAB21L4 CGNL1 SRPX2 RBP7 SPNS2 SPINK7 ALDH1A3 CRCT1 TMEM40 A2ML1 FTH1 FAM25A EPS8L1 GCOM1 MAPK8 H3-3B USP6NL LPIN1 CCNG2 MAP1LC3A EPHA2 H2AJ MGAT1 IDI1 TMPRSS11B CCL17 DIO2

Column: cd-23-0857_table_s4_suppst4.xlsx-Epithelial_F1-pEpi46_FU1_unique
Genes (54): FTHL17 LIN28B COX7B2 ACTL8 MAGEA8 GAL PAGE5 DIPK1B RHOXF2B DCAF4L2 CSAG3 RHOXF2 BCAS4 IZUMO3 MAGEA4 TSPYL6 PAGE2 GTSF1 OSER1 HS6ST2 SALL4 LIPC FAM178B PAGE4 HTRA1 CPVL CSAG1 FKBP10 CTSF MAGEA10 MKRN3 CCDC34 MAGEC2 TSPAN18 ASGR2 CT55 FCHO1 RFPL4B PIGT FOLR3 GPC3 ORM1 COX8C CTAG2 SULF2 NLGN4X SERPING1 PLTP FLRT3 CTXND1 CHST13 UPK2 MAGEA6 LRRD1

Column: cd-23-0857_table_s4_suppst4.xlsx-Epithelial_F1-contaminant_5
Genes (53): CD79A MYCN ANKRD28 ZXDB ESR2 ITM2A SPINK2 OLFM4 LY9 TNFRSF17 FGF20 DGCR6 FCRL4 XBP1 CYP27B1 TDRD9 IGFLR1 CCR10 IL16 LYZ IKZF3 PALMD BTK MKX VIM CCDC184 CHST15 MT1F EBF1 MEF2B AMPD1 TASL BMP6 GMFG CYTH4 WAS CD27 NELL1 TET1 SPESP1 DERL3 PDK1 MZB1 GSTM2 JSRP1 RGS1 MEF2C SSR4 JCHAIN BRSK1 SIK1 CIBAR2 ARMCX2

Column: cd-23-0857_table_s4_suppst4.xlsx-Epithelial_F1-pEpi48_FU1_shared_histone
Genes (99): DNAJC9 PDPN H1-4 UBE2T MELK HJURP E2F8 CDK1 NSD2 ATAD2 CDC6 ESCO2 POLQ PCLAF ZWINT H2AC20 ATAD5 H2AC13 RAD51AP1 H2AC21 CENPK EXO1 KIF22 GINS2 NCAPG H2AC11 KIF11 DYNC2I2 H4C1 H1-5 CLSPN DSCC1 RFC2 H4C6 DHFR H2AC8 CDCA5 TCF19 H2AC4 H3C10 CENPU MCM3 LIG1 H1-3 E2F7 H3C2 BRCA1 RECQL4 H2AX PKMYT1 H3C3 NCAPD3 UHRF1 BRIP1 CDC45 KIFC1 CENPM TK1 RRM1 HMGB2 BRCA2 ANLN H3C4 FEN1 MCM10 H2AC14 BARD1 MCM4 H2AC12 H4C3 TMPO HELLS RAD54L H4C4 MCM7 DNMT1 FBXO5 PCNA TUBB TYMS POLA2 H3C7 ASF1B RRM2 DIAPH3 CDT1 MNS1 STMN1 EZH2 FAM111B C21orf58 DDX11 MYBL2 H2AC16 H1-1 PBK FANCI DUT ORC6

Column: cd-23-0857_table_s4_suppst4.xlsx-Epithelial_F2-pEpi1_FU2_shared_B
Genes (79): CR1L EPB42 POMGNT2 HBM AHSP MFSD2B FBXO7 SLC4A1 DCHS1 BNIP3L PRR19 RIBC2 ZNF709 CNFN THEM5 MPP1 RFESD PAQR5 NFE2 SLC25A39 GMPR TEDC2 GYPC LRRC2 TCP11L2 ALAS2 PITPNC1 BPGM HBG2 RHEBL1 PIP4K2A DCAF12 RBM38 IFIT1B BRICD5 HBB MYL4 HBQ1 HBG1 FECH PAGE2B HBA2 ACTRT3 HBD HBA1 ABCA9 CNTNAP3B TLCD4 EIF1AY TSPO2 HSD17B3 MIMS2 GLRX5 SLC25A37 TBC1D22B MKRN1 TMEM65 NLRX1 TLR5 GYPB E2F1 CFAP65 MARCHF2 CR1 ALG10 CFAP418 CCNDBP1 ADIPOR1 SLC22A4 SNCA TRIM58 YPEL1 STRADB PRR22 HEMGN HSF4 LASP1NB ZNF2 RHCE

Column: cd-23-0857_table_s4_suppst4.xlsx-Epithelial_F2-pEpi2_FU2_unique
Genes (91): PFN2 MYT1L CLIC4 TAGLN MAGEA3 TNNT1 TDRP PGAM1 ACTC1 BASP1 TMEM52B NELFCD XAGE3 SKP2 AIF1L PYGL ANKRD1 FOXE3 EZHIP H2BC26 RRAS2 HAND1 BEX4 CT45A10 MYL11 ACP1 DLX2 EFHD1 EIF2S1 PRDX6 LAYN GCSH DPPA2 AMOTL2 RAB31 L1TD1 DPPA3 GNG10 MAGEA12 CFL2 PRAME CALD1 TUBB6 CT45A1 SALL3 HDIP1 SAMD11 LHX2 POMC GABARAPL1 MAGEA4 LIN28A VGLL2 FERMT2 HOXA4 GNAS YWHAQ DKK3 HOXA7 RBP7 CSRP2 IL36RN SPMIP5 BEX3 TJP1 MAGEA1 ADGB PRKAR2B CT45A5 GPN3 USP44 GOLGA6B TUBB2B RNF187 SAP25 CRYAB E2F5 SSTR3 TRO LGALS1 GDF6 CTAG2 MYL9 RASSF2 FSCN1 H2AC25 STMN1 HSPB2 NMRK2 MSX1 NSG1

Column: cd-23-0857_table_s4_suppst4.xlsx-Epithelial_F2-pEpi3_FU2_shared
Genes (99): TMEM25 SLC51B APOC2 SULT1A1 PTGR1 SFRP5 PEBP1 TMEM253 PIGR CYP27A1 ADA MS4A18 GSTM4 NLRP6 REEP6 TMEM82 CTSZ SAT2 ADIRF OTC TMEM256 CES2 TM6SF2 UGT2A3 OAT KHK ERICH4 CBR1 GSTK1 LGALS4 NAGS HAAO GSTA1 FABP1 SLC13A2 DHRS11 PYCARD DNASE1 CYBRD1 SMLR1 DDT DPEP1 MALRD1 TKFC DMBT1 SLC5A1 PLA2G12B SULT1A2 CDC42EP5 SLC35G1 HEBP1 SLC25A37 CLDN15 PCK2 FCGRT GSTA2 GPD1 SLC51A SLC37A4 TMT1B SULT2A1 FABP2 CASP1 EPHX2 PPP1R14D MPST HSD17B2 SLC67A1 NR1H4 PSME2 ALDOB ANKRD40CL CCL25 RBP2 FAM234A BTNL3 FUOM GFER MME SLC39A5 PPP1R16A SLC2A2 DGAT1 ATP5MJ TTC36 FBP1 MTTP C17orf78 MOGAT2 URAD FOLH1 CARD16 MOGAT3 CST3 PRAP1 SMIM24 CHP2 CRYL1 AKR7A2

Column: cd-23-0857_table_s4_suppst4.xlsx-Epithelial_F2-contaminant
Genes (84): COL22A1 PCSK1N CPA5 TRPC4 RNF150 GP1BB ARX ADAMTS12 BAIAP3 CACNA1A CALY GNG4 KCNT2 PCSK1 CES1 PEX5L TMEM132D MAP1B CACNB2 TMEM59L HAP1 NEUROD1 ERO1B RTN1 SMIM41 TMEM196 CASR BAALC SYT4 YPEL4 QPCT GUCY1A2 DEPP1 FAM13C KCNMA1 TSPAN2 GAST SORCS1 MMRN1 SLC35F3 ST6GALNAC5 NAP1L2 PAX6 TMEM190 NKX2-2 BEX1 EGR4 GPR179 BTBD17 VWA5B2 CHGB ANK2 DSCAML1 GNAO1 LY6H SCG3 PCSK2 SLC35G2 SUCNR1 SPRED3 NAP1L3 ADAMTS18 PAM MARCHF4 KCNJ6 TUSC3 KCNK17 CPE AMER3 AK5 KCNN3 CPLX2 PTPRN DUSP26 ELAVL4 KCNK16 SLC7A14 C22orf42 SCG5 NECAB2 JAKMIP2 ECRG4 RGS4 IGSF10
